Gene lists read by software from the paper's tables and supplementary files (Rummagene). Names were converted to human gene symbols, whatever the organism studied; row order is not kept.

Genes (14): BGLAP, SUN1, NRF1, SUN2, YAP1, CCN2, CCNB1, RUNX2, CCN1, GAPDH, MFN2, MFN1, CCNE1, PCNA
Column: 13287_2024_3884_MOESM1_ESM.docx-0-Gene

Paper: PMC11380336
